Paper: PMC11216254
Gene lists read by software from the paper's tables and supplementary files (Rummagene). Names were converted to human gene symbols, whatever the organism studied; row order is not kept.

Column: iovs-65-6-37.nxml-Table_1A-Gene_Symbol
Genes (31): BPIFC, CA2, CASP14, CNFN, CRCT1, CRNN, CYP4F22, DSC1, ELOVL4, FLG, FLG2, HAL, KLK5, KLK6, KLK7, KRT1, KRTDAP, LY6G6C, PI3, PNLIPRP3, RHCG, S100A7, SBSN, SERPINB12, SERPINB3, SERPINB4, SPINK5, SPRR2D, SPRR2E, TMEM45A, TMPRSS11E

Column: iovs-65-6-37.nxml-Table_1B-Gene_Symbol
Genes (11): CD38, CP, MSLN, NR4A2, PAX6, PIGR, SCIN, SLC16A4, SLC34A2, SLC60A1, TSPAN1

Column: iovs-65-6-37.nxml-Table_2B-Gene_Symbol
Genes (47): AFF1, ARID4A, ARID4B, ATF3, BCL6, BCORL1, BHLHE40, CIITA, EGR1, ELF3, EPAS1, ETV6, FOSB, FOSL2, FOXA1, FOXC1, FOXP1, GLIS2, IKZF2, IRF1, IRF2, IRF9, KDM4A, KLF5, KLF9, KMT2A, LARP7, MAX, MECOM, MYC, NFIC, NOTCH1, NR2F2, PATZ1, PBX1, PHF21A, PHF8, RBPJ, RFX5, RUNX2, SMAD1, SMAD3, VEZF1, ZBTB10, ZNF384, ZNF639, ZNF768

Column: iovs-65-6-37.nxml-Table_3A-Gene_Symbol
Genes (12): AKR1B10, AKR1B15, AKR1C2, AKR1C3, AKR1C4, CRABP2, LRAT, RAET1E, RAET1L, RBP7, RDH11, RDH12

Column: iovs-65-6-37.nxml-Table_3B-Gene_Symbol
Genes (6): AKR1A1, ALDH1A1, PLAAT4, RAI1, RAI14, RARB
